Paper: PMC8934477
Source: Rummagene, which extracts columns of genes from supplementary tables. Genes are given as human symbols even where the study used another organism, and not in the table's order.

Column: 12864_2022_Article_8430.nxml--Feature_ID
Caption: A total of 18**2**  Differentially expressed mRNA isoforms from the 12 milk somatic cells from the 6 Holstein dairy cows with both gene and length previously annotatedaATF5ATXN1BTN1A1CCL20CCN2CCRL2CDC42BPBCSN1S2CSN3CYLDDHCR24DNMBPDSPEFHD1EFNB1ELF5ENSBTAG00000009049EPB41L2FCSKGLYCAM1GPRC5BGSE1ITGB6KIAA1522LENG8LHFPL2LIMK2LPOLTBP2LTFMOB2MPP5MTSS2NFIXNR3C2NVLPAHPCBP4PPARGC1APRDM2PRKAA2PTPN14RALGAPBRASEFRBM27REREREXO1RGL2RPS8SCAF11SFPQSLC12A2SLC25A36SLC34A2SLC37A2TAF4TBC1D24TBKBP1TDGTNRC18TULP4WASZBTB42ZDHHC24ZNF750
Genes (62): EFNB1, LHFPL2, SFPQ, NHSL3, SLC25A36, LPO, PTPN14, RPS8, PALS1, PRDM2, RASEF, ZDHHC24, CCRL2, REXO1, PPARGC1A, LTBP2, WAS, ZNF750, ITGB6, NR3C2, EPB41L2, SCAF11, DNMBP, DHCR24, DSP, NFIX, NVL, CCN2, FCSK, CDC42BPB, ATXN1, ZBTB42, ATF5, TDG, CSN3, TBC1D24, MTSS2, CYLD, CCL20, PCBP4, SLC12A2, BTN1A1, GSE1, PAH, TAF4, LTF, EFHD1, RBM27, SLC37A2, GPRC5B, PRKAA2, TNRC18, ELF5, RGL2, SLC34A2, RALGAPB, TBKBP1, LIMK2, MOB2, RERE, LENG8, TULP4

Column: 12864_2022_8430_MOESM1_ESM.xlsx-Suppl_Table_3-Supplementary_Table_3_Genomic_coordinates_of_differentially_expressed_mRNA_isoforms_for_QTL_analyis
Caption: A total of **1**  Additional file 1
Genes (278): ATF5, GATAD2B, LPO, EED, ELF4, PDXK, MAST2, SLC34A2, MTSS2, MADD, NR3C2, ZBTB42, EGLN1, MAL2, COBLL1, EPB41L2, EFHD1, BOLA2, TAF9, ATXN2L, CCN2, RBM27, LRCH1, SETD1A, PLXND1, SLU7, MMP9, AGPAT3, MYBBP1A, ASB7, ZNF628, PLXNA1, APRT, GPAT4, PHB2, AP2A2, HIF1A, RNF128, HBEGF, NFATC1, MOB2, PALS1, RERE, PALMD, CYLD, ACSS2, SMARCA4, NHSL3, LTBP2, PVRIG, DSP, AKT2, NOTCH2, SLC9A8, VIM, SCAF11, TAF5, MARK2, NVL, RGL2, BAX, ITGB6, NUCB1, MYO1F, CHST3, PPARGC1B, B4GALT1, CALR, TDG, FLI1, IPO8, ELP6, RNF19B, TULP4, SLC12A2, PEX14, OSBPL11, PRPF18, BLTP3B, AMBRA1, REXO1, FOXRED2, EIF4EBP2, HDHD5, RNF44, PPP1R11, ZC3H12C, SREBF1, ADPGK, PRR12, PABPC1, CERT1, SLC39A13, RO60, PPARGC1A, SPPL2A, SLC37A2, RREB1, SQLE, SEMA4A, SNAP29, NOP53, PCYT2, SLC16A12, MIB2, TNRC18, GOT2, ZNF592, EPS15, FCSK, GOLPH3, STXBP3, NFIB, USP22, E2F4, DBN1, ECE1, RNF10, CDV3, MTCH1, TARM1, LENG8, CDC42BPB, SLC16A1, AXL, XPO6, DIDO1, GPRC5B, TMEM9, LHFPL2, PRDM2, SUN2, CSTB, RPS8, EHMT2, TMEM86A, RRP12, CYTH4, FAM20C, CSN1S1, ECHDC1, ZNF652, CCL20, MFHAS1, RNF170, CPT1A, TP53INP2, LETM1, ADARB1, TENT4A, AFDN, TMEM120A, ASCC1, METTL9, ATN1, IDH1, GSE1, LTF, AKAP1, RALGAPB, SLC22A23, TOLLIP, SLC25A36, RPS6KC1, TBL3, SPG7, TAF4, TMEM156, TIMP2, PCBP4, NCLN, F13A1, ATG2A, TNK2, CSN3, TBC1D24, FBXW2, MED15, MIB1, NFIX, SMARCA2, ZNF750, LMNA, CCNK, SLCO4A1, GARRE1, HIRA, ELL, WDR25, CHTOP, S100A10, KMT2B, ULK1, GPALPP1, COLGALT1, SPNS1, PTPN14, CCN1, MAST3, PTGES3, OXA1L, YY1, DGKQ, TECR, CLMN, TRAF3IP3, BAIAP2, PPP2R1A, UBE2A, CD14, CCRL2, EPS15L1, SLC67A1, TPGS1, RRBP1, KIAA0930, SLC36A1, DNMBP, WAS, APPL1, HNRNPUL1, XPA, MAF1, SLC38A10, RTCB, LPIN3, ZDHHC24, ELF5, MVK, HDAC7, MCM3AP, AGO3, CD164, DNAJC12, FOXK1, EFNB1, ELAC2, IDH2, ARHGEF10L, S100A2, RASEF, CXCL2, OSBP, SFPQ, PRKAA2, SEPSECS, PRR14, KRT7, ATXN1, TBKBP1, WASHC1, LIMK2, TEAD1, DHCR24, TUBB2A, UBE2R2, BTN1A1, PHF1, ATG16L2, CREBBP, CSN2, IL22RA2, MIER1, PDIA3, GLUD1, HPN, PLD1, PKMYT1, PAH, CKB, NUP153, BIRC3, DECR2, FBRS, USP10, ZBTB1, UBR2, MICAL1

Column: 12864_2022_8430_MOESM1_ESM.xlsx-Suppl_Table_4-Supplementary_Table_4_Previously_annotated_QTL_within_the_genomic_regions_of_the_list_of_differentially_expressed_mRNA_isoforms
Caption: A total of **1**  Additional file 1
Genes (33): SMARCA4, CYTH4, F13A1, TP53INP2, RPS6KC1, SUN2, CSN1S1, NFIX, CSN3, REXO1, LTF, DIDO1, CALR, CCRL2, TBC1D24, RGL2, FAM20C, PTPN14, SLC34A2, SLC9A8, TBL3, PPARGC1A, ACSS2, RREB1, TAF4, TNRC18, CREBBP, CD14, PPP1R11, RBM27, PAH, BTN1A1, RALGAPB
